Paper: PMC9221354
Gene lists read by software from the paper's tables and supplementary files (Rummagene). Names were converted to human gene symbols, whatever the organism studied; row order is not kept.

Column: biosensors-12-00384.nxml--Subjects_1
Caption: the “follow-up” phenomena across subjects and across motional tasks. The results are shown in **Table 3**  Percentage of “follow-up” pattern in subjects at Cz among all motionsS17S18S19S20S22S23S27S29S30Mean ± SD
Genes (8): FAU RPS17 RPS18 RPS19 RPS20 RPS23 RPS27 RPS29
